Paper: PMC9507702
Source: Rummagene, which extracts columns of genes from supplementary tables. Genes are given as human symbols even where the study used another organism, and not in the table's order.

Column: JO2022-9342283.nxml--Description
Caption: EIF4G2 expression and TIIC markers in GC using the TIMER database. As shown in **Table 1**  Correlation analysis between EIF4G2 and markers of immune cells in GCCorB cellCD38CD8 T cellCD8BCD4 T cellM1 macrophageIRF5PTGS2M2 macrophageVSIG4MS4A4AARG1MRC1NeutrophilITGAMCCR7MPODCHLA-DPA1NRP1ITGAXCD141MonocyteCD86NK cellKIR3DL3KIR3DL2KIR3DL1KIR2DL4KIR2DL3KIR2DL1T cellCD2T cell exhaustionLAG3HAVCR2GZMBPDCD1TAMCD68TfhIL21Th1STAT4IFNGIL13Th2STAT6STAT5ATh17IL17ATregCCR8STAT5BTGFB1
Genes (40): MPO IRF5 LAG3 KIR3DL3 IL21 STAT4 HLA-DPA1 DCX STAT5A CD86 ARG1 KIR2DL3 CD8B STAT5B IL17A CD2 CCR7 THBD CD68 NRP1 IFNG STAT6 GZMB KIR3DL2 VSIG4 KIR2DL4 KIR2DL1 PTGS2 ITGAM PDCD1 CD38 STIM1 HAVCR2 TGFB1 CCR8 ITGAX MRC1 IL13 KIR3DL1 MS4A4A
